Paper: PMC10627786 (part 3 of 3)
Gene lists read by software from the paper's tables and supplementary files (Rummagene). Names were converted to human gene symbols, whatever the organism studied; row order is not kept.

Column: LSA-2023-02335_TableS1.xlsx-I_OMM_BirA-PreyGene
Genes (1087): AAAS AAMDC ABCB1 ABCB10 ABCB7 ABCD1 ABCD3 ABCF2 ABR ACACA ACACB ACAD9 ACBD3 ACBD4 ACBD5 ACOT2 ACOT7 ACSL1 ACSL3 ACSL4 ACTA1 ACTN4 ADAR ADSL AFDN AFG3L2 AGFG1 AGK AGPAT5 AGTPBP1 AHNAK AHSA1 AIFM1 AKAP1 AKAP12 ALDH18A1 ALDH3A2 ALDH7A1 ALG13 ALMS1 ANGEL1 ANKHD1-EIF4EBP3 ANKLE2 ANKMY2 ANKRD13A ANKRD13C ANKRD17 ANKS1A ANKS6 ANXA2 AP3B1 APBB1 APC APOL2 ARCN1 ARF1 ARF4 ARF5 ARF6 ARFGAP1 ARFGAP2 ARFGAP3 ARFIP1 ARHGAP1 ARL1 ARL3 ARMC1 ARMC10 ARMCX2 ARMCX3 ARMCX4 ARPIN-AP3S2 ASCC3 ASNS ASPH ATAD1 ATAD3A ATAD5 ATG2A ATG2B ATP1A1 ATP2A2 ATP2B1 ATP5F1A ATP5F1B ATP6AP2 ATP6V1A ATPAF1 ATXN2L AUP1 BAG3 BASP1 BAX BCAP31 BCAS3 BCL2L13 BCL2L2 BCLAF1 BIRC6 BLTP2 BLVRA BNIP3 BNIP3L BRAP BRIP1 BRSK2 BSDC1 BUB1B C1orf198 C7 C9orf72 CAD CALD1 CALR CALU CAMLG CAMSAP1 CAND1 CANX CAPZA1 CAPZA2 CAPZB CAST CCDC124 CCDC25 CCDC43 CCDC47 CCDC50 CCDC6 CCDC85C CCNB1 CCT2 CCT3 CCT4 CCT5 CCT6A CCT8 CD2AP CDC23 CDC37 CDCA3 CDHR3 CDK1 CDK16 CDKAL1 CDV3 CEND1 CENPE CEP170 CEP55 CEP63 CEPT1 CFL1 CHCHD3 CHML CHMP2B CHMP4B CHMP5 CHMP7 CIAPIN1 CIP2A CISD1 CISD2 CKAP2 CKAP4 CKAP5 CKB CLCC1 CLINT1 CLMN CLPP CNN2 CNN3 CNP COPB1 COPB2 COPG2 CORO1B CORO7-PAM16 COX15 COX17 COXFA4 CPLX1 CPNE8 CPSF3 CPT1A CRK CRKL CRYBG3 CSDE1 CSRP2 CSTF2 CSTPP1 CTPS1 CTTN CUEDC2 CUL3 CYB5A CYB5B CYB5R1 CYB5R3 DARS2 DBN1 DBNL DCAKD DCP1B DDHD2 DDOST DDRGK1 DDX17 DDX19B DDX21 DDX39B DDX3X DDX5 DDX50 DENND4C DEPDC1B DESI2 DHCR7 DHRS1 DHRS13 DHRS7B DHX15 DHX30 DHX9 DIAPH3 DIP2A DLD DLGAP5 DNAJB1 DNAJB11 DNAJC10 DNAJC11 DNAJC3 DNAJC7 DNM1L DPYSL2 DPYSL3 DPYSL4 DRG1 DSG2 DSP DST DVL1 DVL2 DVL3 DYNC1H1 DYNC1LI2 ECD EEF1A1 EEF1A2 EEF1G EEF2 EFHD1 EFHD2 EGLN1 EHBP1 EHD1 EHD4 EIF2AK2 EIF3A EIF3G EIF3K EIF4A1 EIF4B EIF4ENIF1 EIF4G1 EIF4G2 EIF4G3 EIF4H EIF5 EIF5A ELAC2 ELP4 EMC1 EMC8 EMD ENO1 ENTR1 EPB41 EPB41L2 EPB41L3 EPHA2 EPS15 EPS15L1 ERAP2 ERC1 ERICH5 ERP29 ESYT1 ESYT2 ETF1 ETFA EXD2 EXOC4 EXPH5 EZR FAF2 FAM107B FAM114A2 FAM135A FAM177A1 FAM219A FANCI FAR1 FAR2 FASN FBL FBXL4 FBXO4 FDFT1 FEM1B FERMT2 FHL1 FIGNL1 FKBP8 FLII FLNA FLOT2 FN3KRP FNDC3A FUNDC2 FXR1 G3BP1 GAK GANAB GAPDH GAPVD1 GART GCN1 GDAP1 GGCT GIGYF2 GK GLO1 GLUD1 GMPS GNAS GNL3 GOLGA3 GOLGA5 GOPC GORASP2 GOSR1 GPAM GPAT3 GPAT4 GPATCH1 GPD2 GPRIN1 GRAMD1A GSPT1 GSR GTPBP4 H1-2 H2AC8 H2BC5 H3C7 H4C11 HACD3 HAUS6 HBS1L HCFC1 HDLBP HK1 HK2 HKDC1 HLA-C HLCS HM13 HMOX2 HNRNPA3 HNRNPF HNRNPH1 HNRNPK HNRNPM HNRNPU HSD17B10 HSD17B4 HSDL1 HSP90AA1 HSP90AB1 HSP90B1 HSPA13 HSPA1B HSPA4L HSPA5 HSPA8 HSPA9 HSPD1 HSPH1 HYOU1 IARS2 IFIT5 IFT74 IGBP1 IGF2BP1 IGF2BP2 IGF2BP3 IGFBPL1 IKBIP IMMT INA INF2 INPP5F IPO5 IRAK1 IRS4 ITGB1 JPH1 JPT1 JPT2 KEAP1 KHSRP KIAA1191 KIAA1671 KIF11 KIF13A KIF16B KIF1B KIF1C KIF5A KIF5B KLC1 KNL1 KPNA2 KPNB1 KRT1 KRT10 KRT14 KRT18 KRT19 KRT2 KRT5 KRT8 KRT9 KTN1 LARP1 LARP4 LARP4B LARS1 LASP1 LATS1 LBR LDHA LDHB LEMD3 LETM1 LIMA1 LIMD1 LMAN1 LMNA LMNB1 LMNB2 LPP LRBA LRPAP1 LRPPRC LRRC40 LRRC57 LRRC59 LRRFIP1 LSG1 LYPLA2 LZTS2 MACO1 MAGED2 MAOA MAOB MAP1B MAP3K21 MAP4 MAP4K5 MAP7D3 MARCHF5 MARCKS MARCKSL1 MARS1 MAT2A MAVS MB21D2 MBLAC2 MCCC1 MCCC2 MCL1 MCM7 MDH2 ME2 MEAK7 MESD MFF MFN1 MFN2 MGRN1 MIA3 MICU1 MICU2 MID1IP1 MIEF1 MIEF2 MIGA1 MIGA2 MKI67 MLX MPP1 MRE11 MRPL20 MRPL24 MRTFB MSH6 MSRB3 MTARC1 MTARC2 MTCH1 MTCH2 MTDH MTFR1 MTFR1L MTFR2 MTHFD1 MTHFD1L MTMR1 MTMR14 MTMR3 MTNAP1 MTR MTX1 MTX2 MTX3 MUL1 MXRA7 MYH11 MYH9 MYO19 MYO6 N4BP1 NAP1L1 NBR1 NCAPH NCK1 NCK2 NCLN NDC1 NDOR1 NDRG1 NDRG3 NDUFA8 NDUFAF2 NDUFAF4 NEK9 NELFCD NENF NHLRC2 NIBAN1 NKRF NME1 NME1-NME2 NME3 NOMO2 NONO NOP2 NOP58 NOPCHAP1 NPLOC4 NPM1 NR3C1 NSFL1C NSUN2 NT5C3A NUCB1 NUCB2 NUCLEOLIN NUDC NUDT19 NUDT5 NUFIP2 NUMB NUMBL NUP107 NUP133 NUP153 NUP155 NUP205 NUP210 NUP214 NUP35 NUP88 NUP93 NUP98 NUS1 OCIAD1 OCIAD2 OCRL OGA OGT OPA1 OSBPL2 OSBPL8 OXR1 P3H1 P4HB PA2G4 PABPC1 PAK2 PAK4 PALD1 PALM2AKAP2 PARK7 PARP1 PC PCBP1 PCBP2 PCCA PCCB PCK2 PCM1 PCMT1 PCNA PCNP PDAP1 PDCD5 PDCD6IP PDCL PDIA3 PDIA4 PDIA6 PDLIM1 PDLIM3 PDLIM5 PDXDC1 PDZD8 PEAK1 PEX1 PEX10 PEX12 PEX13 PEX14 PEX16 PEX19 PEX26 PEX3 PEX5 PEX6 PFAS PFKM PFKP PFN1 PFN2 PGAM5 PGRMC1 PGRMC2 PGS1 PHACTR4 PHB1 PHB2 PHGDH PICALM PIK3C2A PIK3C3 PIKFYVE PKM PKMYT1 PKN2 PLD6 PLEKHA1 PLEKHG1 PLIN3 PLK1 PLPBP PNN POLRMT POR PPA1 PPIA PPIB PPM1A PPP1R15B PPP1R2 PPP2R2A PPP2R5D PRDX1 PRDX2 PRDX3 PRDX4 PRDX6 PRKAR2A PRKAR2B PRKCD PRKCE PRKCH PRKCQ PRKCSH PRKD3 PRKDC PRMT7 PRPF8 PRR11 PRRC2A PRRC2C PRSS1 PRUNE1 PRXL2A PSMC1 PSMC2 PSMC3 PSMC5 PSMD12 PSMD4 PTBP1 PTPN1 PTPN11 PTPN2 PTRH2 PUS1 PXN RAB10 RAB11B RAB13 RAB14 RAB18 RAB1A RAB1B RAB21 RAB22A RAB23 RAB24 RAB27A RAB27B RAB29 RAB2A RAB31 RAB32 RAB33B RAB34 RAB36 RAB39B RAB3B RAB3C RAB3GAP1 RAB3GAP2 RAB43 RAB6A RAB6B RAB7A RAB8A RAB8B RABGAP1 RABL3 RABL6 RACK1 RAF1 RAI14 RAN RANBP1 RANBP2 RANBP3 RANBP6 RANGAP1 RAP1B RAPGEF6 RAPH1 RARS1 RASGRP1 RAVER1 RCC2 RCN1 RDH14 RDX REEP4 RFLNB RHEB RHOT1 RHOT2 RIPK2 RMDN2 RMDN3 ROCK1 ROCK2 RPAP3 RPGR RPL10 RPL11 RPL13 RPL14 RPL15 RPL17 RPL18 RPL18A RPL21 RPL22 RPL23 RPL27A RPL28 RPL3 RPL34 RPL4 RPL5 RPL6 RPL7A RPL8 RPLP2 RPN1 RPN2 RPRD2 RPS11 RPS14 RPS15A RPS16 RPS2 RPS21 RPS23 RPS26 RPS27 RPS27L RPS28 RPS3 RPS4X RPS6 RPS8 RPS9 RRBP1 RRM2 RSL1D1 RSPRY1 RTCB RTN4 RUFY1 RUVBL1 SACK1B SAP30BP SAR1A SAR1B SARM1 SCD5 SCFD1 SCML2 SCYL2 SDCBP SEC16A SEC22B SEC23IP SEC63 SENP3 SEPTIN9 SERAC1 SERBP1 SERPINH1 SFXN1 SH2D4A SH3GL1 SHB SHC1 SHMT2 SHTN1 SIRT2 SKA3 SLAIN1 SLC16A1 SLC1A5 SLC25A1 SLC25A11 SLC25A13 SLC25A17 SLC25A24 SLC25A3 SLC25A4 SLC25A46 SLC25A5 SLC25A6 SLC27A4 SLC30A9 SLC35A3 SLK SMAP1 SMAP2 SMC2 SMCR8 SMG7 SMG9 SMIM12 SMPD4 SNAP29 SNAP47 SNCA SND1 SNX1 SNX19 SNX2 SNX4 SPAG1 SPAG5 SPAG9 SPART SPC24 SPIRE1 SQSTM1 SRC SRP14 SRP54 SRP68 SRPRA SSR4 STAT1 STAT2 STAT3 STAU1 STBD1 STEEP1 STIM1 STIP1 STK26 STK38 STMN1 STRAP STT3A STT3B STUB1 STX17 STX5 STX7 STXBP3 STXBP4 STXBP5 SUGT1 SUN1 SWAP70 SYAP1 SYBU SYNE1 SYNJ1 SYNJ2 SYNJ2BP SYNM SYTL4 TAB2 TACC1 TAF7 TAGLN2 TANC1 TARDBP TARS2 TBC1D15 TBC1D24 TBC1D8 TBCB TBK1 TCHP TCP1 TDRKH TECR TES TEX2 TEX264 TEX9 TFAM TFCP2 TIMM50 TIMMDC1 TIPRL TJP1 TJP2 TLN1 TMCO4 TMED8 TMEM109 TMEM131 TMEM135 TMEM242 TMEM263 TMEM43 TMF1 TMOD3 TMPO TMTC3 TMX1 TNKS TNRC6B TOMM20 TOMM22 TOMM40 TOMM5 TOMM70 TOP2A TOR1A TOR1AIP1 TOR1AIP2 TP53BP2 TPD52 TPD52L2 TPR TRABD TRAK1 TRAK2 TRAP1 TRAPPC8 TRIM25 TRIM4 TRIM56 TRIM9 TRIP11 TRIP13 TRMT10C TSC1 TTC1 TTC28 TTF2 TTK TUBA1A TUBA1C TUBB TUBB2B TUBB4B TUBB6 TUFM TUT4 TWF1 TXN TXNDC9 TXNL1 UBA1 UBAP2 UBAP2L UBB UBE2J1 UBE2M UBE2O UBL4A UBXN4 UBXN6 UFD1 UFL1 UGGT1 UNC45A UQCRC1 USP14 USP15 USP20 USP30 USP32 USP33 USP9X VAMP3 VAPA VAPB VAT1 VBP1 VCPIP1 VDAC1 VDAC2 VDAC3 VEZT VIM VMA12 VPS13A VPS13C VPS13D VPS33B VRK2 VWA8 WARS1 WASHC2A WDR18 WDR41 WDR44 WDR45 WIPI2 WNK1 WRAP73 WSB2 WWOX XIAP XRN1 YKT6 YME1L1 YTHDC2 YTHDF2 YWHAE YWHAQ ZBTB33 ZC3H7A ZC3HAV1 ZDBF2 ZFPL1 ZFYVE16 ZMPSTE24 ZYX

Column: LSA-2023-02335_TableS1.xlsx-J_tether_BirA-PreyGene
Genes (1013): AAAS AASDHPPT ABCB1 ABCB10 ABCB7 ABCB8 ABCC1 ABCD1 ABCD3 ABCF2 ABR ACACA ACACB ACAD9 ACBD3 ACBD4 ACBD5 ACOT2 ACOT7 ACSL1 ACSL3 ACSL4 ACTA1 ADAM17 ADAR ADCY9 AFDN AFG3L2 AGK AGPAT1 AGPAT3 AGPAT5 AGTPBP1 AHCTF1 AHNAK AHNAK2 AHSA1 AIFM1 AKAP1 AKAP11 AKAP12 ALDH18A1 ALDH3A2 ANGEL1 ANKHD1-EIF4EBP3 ANKLE2 ANKMY2 ANKRD13A ANKS1A ANKS6 ANO10 ANO6 ANXA2 AP3D1 APBB1 APOL2 ARCN1 ARF1 ARF4 ARF5 ARFGAP1 ARFGAP3 ARFIP1 ARHGAP1 ARL1 ARL3 ARL6IP5 ARMC1 ARMC10 ARMCX2 ARMCX3 ARMCX4 ARPIN-AP3S2 ASNS ATAD1 ATAD3A ATG2A ATG2B ATL1 ATL2 ATP13A1 ATP1A1 ATP2A2 ATP2B1 ATP2B4 ATP5F1A ATP5F1B ATP6AP2 ATPAF1 ATXN2L AUP1 BASP1 BAX BBS7 BCAP31 BCL2L13 BET1 BIRC6 BLVRA BNIP1 BNIP3 BNIP3L BSG BTN3A3 C1orf198 C2CD2L C6orf47 C6orf89 C9orf72 CACYBP CALD1 CALR CALU CAMLG CAND1 CANT1 CANX CAPZB CCDC47 CCDC50 CCT2 CCT3 CCT4 CCT5 CCT6A CCT8 CD2AP CD99 CDC23 CDCA3 CDK1 CDK18 CDK5RAP3 CDKAL1 CEP170 CEPT1 CERS1 CERS2 CERS5 CERS6 CFL1 CHCHD3 CHML CHMP2B CHMP4B CHMP5 CHMP7 CHORDC1 CHP1 CIAPIN1 CIP2A CISD1 CISD2 CKAP4 CKAP5 CKB CLCC1 CLGN CLINT1 CLMN CLPP CLPTM1 CLPTM1L CNIH4 CNN2 CNN3 CNP CNPY2 COPA COPB1 COPG2 CORO1B CORO7-PAM16 COX15 CPD CPSF3 CPT1A CRK CRKL CRYBG3 CSDE1 CSRP2 CSTF2T CSTPP1 CTBP2 CTPS1 CTTN CYB5A CYB5B CYB5R1 CYB5R3 CYP51A1 DARS2 DBN1 DBNL DDHD2 DDOST DDRGK1 DDX17 DDX21 DDX24 DDX39A DDX3X DENND4C DEPDC1B DESI2 DGKE DHCR7 DHRS1 DHRS13 DHRS7 DHRS7B DHX15 DHX30 DHX9 DLD DNAJB11 DNAJC1 DNAJC10 DNAJC11 DNAJC16 DNAJC3 DNAJC7 DNM1L DPY19L1 DPYSL2 DPYSL3 DPYSL4 DRG1 DSP DST DVL1 DVL2 DVL3 DYNC1H1 EEF1A1 EEF1G EEF2 EFHD1 EFHD2 EGLN1 EHBP1 EI24 EIF2AK3 EIF3D EIF3G EIF4A1 EIF4B EIF4ENIF1 EIF4G1 EIF4G3 EIF5 EIF5A ELAC2 ELAVL1 ELOVL2 ELOVL5 EMC1 EMC7 EMD ENO1 EPB41 EPB41L2 EPB41L3 EPHA2 EPS15 EPS15L1 ERAL1 ERAP2 ERC1 ERGIC3 ERLIN2 ERN1 ERO1A ERP29 ESYT1 ESYT2 ETFA ETFB EXD2 EXOC4 EZR FADS2 FAF2 FAM114A2 FAM177A1 FANCI FAR1 FAR2 FARSB FASN FBL FBXL4 FDFT1 FEM1B FHL1 FIGNL1 FITM2 FKBP8 FLII FLNA FLOT2 FN3KRP FNDC3A FRAS1 FUNDC2 GAK GANAB GAPDH GAPVD1 GART GCN1 GDAP1 GGCT GGCX GGT7 GIGYF2 GINM1 GK GLE1 GLG1 GLT8D1 GLUD1 GLUD2 GMPS GNAS GNL3 GOLGA3 GORASP2 GPAM GPAT3 GPAT4 GPATCH1 GPD2 GPHRA GRAMD1A GSPT1 GSR GTF3C1 GTPBP4 H1-2 H2AC8 H2BC5 H3C7 H4C11 HACD3 HACL2 HAUS6 HAX1 HBS1L HCFC1 HDLBP HK1 HK2 HKDC1 HLA-A HLA-C HLCS HM13 HMOX2 HNRNPA3 HNRNPF HNRNPH1 HNRNPK HNRNPL HNRNPM HNRNPU HSD17B10 HSD17B12 HSDL1 HSP90AA1 HSP90AB1 HSP90B1 HSPA1B HSPA5 HSPA8 HSPA9 HSPD1 HSPH1 HUWE1 HYOU1 IARS2 IFIT5 IGF2BP3 IGF2R IKBIP IMMT INA INF2 IPO5 IRAK1 IRS4 ITGB1 ITPR1 ITPR2 ITPR3 ITPRIP JPH1 JPT1 JPT2 JUP KCNB2 KDSR KEAP1 KHSRP KIAA1191 KIF16B KIF5B KLC1 KPNB1 KRT1 KRT10 KRT14 KRT18 KRT2 KRT5 KRT8 KRT9 KTN1 LARP1 LARP4 LARS1 LBR LDAF1 LDHA LEMD3 LETM1 LIMA1 LMAN1 LMF2 LMNA LMNB1 LMNB2 LNPK LPCAT1 LPP LRIG2 LRPAP1 LRPPRC LRRC57 LRRC59 LSG1 LTAP1 LYPLA2 LZTS2 MACF1 MACO1 MAGED2 MAOA MAOB MAP1B MAP4 MAP7D3 MARCHF5 MAVS MBOAT7 MCCC1 MCCC2 MCL1 MCM7 MDH2 MESD METTL13 MFF MFN1 MFN2 MIA3 MIB1 MICAL3 MICU1 MICU2 MIEF1 MIEF2 MIGA1 MIGA2 MKI67 MLX MMGT1 MOSPD2 MRE11 MRPL20 MRPS11 MRTFB MSH6 MSRB3 MTARC1 MTARC2 MTCH1 MTCH2 MTDH MTFR1 MTFR1L MTFR2 MTHFD1 MTHFD1L MTNAP1 MTR MTX1 MTX2 MTX3 MUL1 MXRA7 MYBBP1A MYH9 MYO19 MYO1B MYO6 N4BP1 NAP1L1 NAT10 NBAS NBR1 NCAPH NCK1 NCLN NDC1 NDUFAF2 NDUFAF4 NKRF NME1 NME1-NME2 NME2 NME3 NOMO2 NONO NOP2 NOP58 NOTCH1 NOTCH2 NPLOC4 NSDHL NSFL1C NSUN2 NT5C3A NUCB1 NUCB2 NUDC NUDT19 NUDT5 NUMA1 NUP107 NUP133 NUP153 NUP155 NUP205 NUP210 NUP214 NUP35 NUP42 NUP98 OCIAD1 OCIAD2 OCRL OGT OLA1 OPA1 OSBPL8 OTULINL P3H1 P4HB PALD1 PALLD PAM16 PARK7 PARP1 PBXIP1 PC PCBP1 PCBP2 PCCA PCCB PCK2 PCMT1 PCNA PDAP1 PDCD5 PDCL PDIA3 PDIA4 PDIA6 PDLIM1 PDLIM3 PDLIM5 PDXDC1 PDZD8 PEF1 PEX1 PEX10 PEX11A PEX11B PEX12 PEX13 PEX14 PEX16 PEX19 PEX3 PEX5 PEX6 PFAS PFKL PFKM PFKP PFN1 PFN2 PGRMC1 PGRMC2 PGS1 PHB1 PHB2 PHGDH PIGK PIGO PIGU PKM PKMYT1 PLD3 PLD6 PLIN3 PLPBP PLXNB2 POGLUT3 POLRMT POM121C POR PPIA PPIB PPP1R15B PPP2R2A PPP2R5D PRAF2 PRDX1 PRDX2 PRDX3 PRDX6 PREB PRKAA1 PRKAR2A PRKAR2B PRKCD PRKCH PRKCQ PRKCSH PRKDC PRR11 PRSS1 PRUNE1 PRXL2A PSMC1 PSMC2 PSMC5 PSMD12 PSMD4 PTBP1 PTDSS1 PTPN1 PTPN11 PTPN2 PTRH2 QSOX2 RAB10 RAB11B RAB14 RAB18 RAB1A RAB1B RAB21 RAB22A RAB23 RAB24 RAB27A RAB29 RAB2A RAB33B RAB34 RAB38 RAB3A RAB3B RAB3GAP1 RAB3GAP2 RAB43 RAB6A RAB6B RAB7A RAB8A RAB8B RABL3 RABL6 RAI14 RAN RANBP1 RANBP2 RANBP6 RANGAP1 RAP1B RARS1 RCC2 RCN1 RDH11 RDH14 REEP4 REEP5 RETREG1 RFT1 RHOT1 RHOT2 RMDN2 RMDN3 RPL10 RPL11 RPL13 RPL14 RPL15 RPL17 RPL18 RPL18A RPL19 RPL21 RPL22 RPL23 RPL27A RPL28 RPL3 RPL34 RPL4 RPL5 RPL6 RPL7A RPL8 RPL9 RPLP2 RPN1 RPN2 RPS11 RPS14 RPS15A RPS16 RPS2 RPS21 RPS23 RPS26 RPS27 RPS27L RPS28 RPS3 RPS4X RPS6 RPS8 RPS9 RRBP1 RRM2 RSL1D1 RTN3 RTN4 RUSF1 RUVBL1 SACK1B SAP30BP SAR1A SAR1B SARM1 SCARB1 SCD SCFD1 SCYL2 SDR39U1 SEC16A SEC22B SEC23IP SEC61A1 SEC61B SEC62 SEC63 SENP1 SENP2 SENP3 SERAC1 SERBP1 SERPINH1 SFXN1 SGPL1 SHB SHMT2 SIRT2 SKA3 SLC12A2 SLC16A1 SLC1A5 SLC25A1 SLC25A11 SLC25A13 SLC25A17 SLC25A24 SLC25A3 SLC25A4 SLC25A46 SLC25A5 SLC25A6 SLC27A2 SLC27A4 SLC30A9 SLC33A1 SLC35A3 SLC39A10 SLC39A14 SLC39A6 SLC3A2 SLC6A15 SLC6A8 SLC7A1 SLC9A1 SLK SLMAP SMAP1 SMC1A SMC2 SMCR8 SMIM12 SMPD2 SMPD4 SNAP29 SNAP47 SNCA SND1 SNX1 SNX19 SNX4 SOAT1 SPAG5 SPAG9 SPART SPC24 SPCS2 SPIRE1 SPTLC1 SQSTM1 SRC SRP54 SRP68 SRP9 SRPRA SRPRB SSR1 SSR4 ST13 STAT1 STAU1 STBD1 STEEP1 STIM1 STIM2 STING1 STIP1 STK38 STMN1 STRAP STT3A STT3B STX17 STX5 STX7 SUCO SUGT1 SUN1 SURF4 SYAP1 SYBU SYNE1 SYNE2 SYNJ2BP SYNM TACC1 TAF7 TAGLN2 TAOK2 TAP1 TAPT1 TARS2 TBC1D15 TBC1D20 TBC1D8 TBL2 TCHP TCP1 TDRKH TECR TES TEX2 TEX264 THEM6 TIMM17B TIMM50 TIMMDC1 TIPRL TJP1 TLCD2 TLN1 TMCO1 TMED8 TMEM109 TMEM120B TMEM131 TMEM135 TMEM201 TMEM209 TMEM214 TMEM230 TMEM263 TMEM33 TMEM35B TMEM41B TMEM43 TMEM9 TMOD3 TMPO TMTC3 TMX1 TMX2 TMX3 TMX4 TOMM20 TOMM22 TOMM40 TOMM5 TOMM70 TOR1AIP1 TOR1AIP2 TP53I11 TPR TRABD TRAK1 TRAK2 TRAP1 TRIM13 TRIM4 TRIP13 TRMT10C TRPM7 TTC1 TTC13 TTC28 TTK TTN TUBA1B TUBB TUBB2B TUBB4B TUBB6 TUFM TXN TXNDC12 TXNDC5 TXNL1 TYW1 UBA1 UBB UBE2J1 UBE2M UBE2O UBL4A UBXN4 UBXN8 UCHL1 UGGT1 UGT8 UNC45A UQCRC1 USE1 USP15 USP20 USP30 USP33 USP9X VAMP3 VANGL1 VANGL2 VAPA VAPB VAT1 VCP VCPIP1 VDAC1 VDAC2 VDAC3 VEZT VIM VMA12 VMP1 VPS13A VPS13C VPS13D VRK2 WARS1 WDR18 WDR41 WFS1 WIPI2 WLS WSB2 WWOX XIAP XPOT XRN1 YKT6 YME1L1 YTHDC2 ZBTB33 ZC3HAV1 ZDBF2 ZFPL1 ZFYVE27 ZMPSTE24 ZWINT ZYX

Column: LSA-2023-02335_TableS1.xlsx-K_preys_shared_by_all_SMP_baits-PreyGene
Genes (40): ACSL3 ALDH3A2 ANKLE2 CAMLG CCDC47 CDKAL1 CKAP4 CLCC1 DDRGK1 EMC1 EMC2 EMC3 EMD FAF2 FKBP8 FNDC3A GRAMD1A JPH1 LEMD3 LSG1 MIA3 NDC1 RAB3GAP1 RPN1 SEC22B SMPD4 SNAP47 SOAT1 SRPRB STBD1 STIM1 STIM2 TOR1AIP1 UBXN4 VAPA VAPB VEZT VMA22 VRK2 YKT6

Column: LSA-2023-02335_TableS1.xlsx-M_VennER_ESYT1_PDZD8_TEX2_ESYT2-PreyGene
Genes (811): AAAS AARS1 ABCD3 ABCF3 ABHD12 ACBD3 ACBD4 ACBD5 ACOT2 ACOT7 ACSL3 ADAM17 ADCY9 AFG2B AFG3L2 AGPAT1 AHCTF1 AHCYL2 AKAP1 ALCAM ALDH3A2 ALG13 ALG9 AMFR ANKLE2 ANKRD28 ANO10 ANO6 ANP32E APBB1 APOL2 APP ARAF ARCN1 ARFGAP2 ARFGAP3 ARFIP1 ARHGAP1 ARL3 ARL6IP5 ARMC10 ARMCX3 ASIC1 ASNS ASPH ATAD2 ATG3 ATL1 ATL2 ATP13A1 ATP1A1 ATP2A2 ATP2B1 ATP2C1 ATP5MK ATP6AP1 ATP6AP2 ATP6V0A1 ATP6V1F ATP7B ATPAF1 AUP1 BAG2 BAG5 BAG6 BAZ2A BBS7 BBX BCAP29 BCAP31 BCL2L13 BET1 BET1L BNIP1 BRD2 BRSK2 BSDC1 BSG BTN3A3 C19orf25 C1orf52 C2CD2 C2CD2L C6orf120 C6orf47 CAMKK2 CAMLG CANX CBL CBX2 CBX5 CC2D1A CCDC124 CCDC25 CCDC43 CCDC47 CCNB2 CDC73 CDCA2 CDCA3 CDCA8 CDK5RAP3 CDKAL1 CENPC CEPT1 CERS1 CERS2 CERS4 CFAP36 CHCHD3 CHML CHMP7 CHP1 CISD1 CISD2 CKAP4 CLCC1 CLCN7 CLGN CLMN CLPTM1L CMTR1 CNDP2 CNIH4 CNNM3 CNP COG2 COIL COPA COPE COPG1 CORO7-PAM16 CPD CPNE8 CTNNA1 CTNNAL1 CUEDC2 CXADR CYB5A CYB5B CYB5R1 CYB5R3 CYP51A1 DCAKD DDHD2 DDRGK1 DDX10 DDX27 DDX31 DDX54 DDX56 DEGS1 DEK DERL2 DGKE DHCR24 DHCR7 DHRS13 DHRS7 DHRS7B DHX38 DIP2B DKC1 DLGAP5 DNAJA2 DNAJC1 DNAJC11 DNAJC14 DNAJC16 DNAJC7 DNM1L DRG2 DSC2 DSG2 EBAG9 EBNA1BP2 EDF1 EEF1A2 EEPD1 EHBP1 EHD4 EI24 EIF2A EIF2AK2 EIF2AK3 ELAC2 ELF2 ELOVL2 EMC1 EMC10 EMC2 EMC3 EMC4 EMC7 EMC8 EMC9 EMD ENSA EPB41L5 EPHA2 EPHA7 ERGIC1 ERGIC3 ERLIN2 ERN1 ESF1 ESYT1 ESYT2 ETFA ETFB EXD2 FADS2 FAF2 FAM114A2 FAM135A FAM169A FAM177A1 FAM50A FARP1 FBXL4 FBXO30 FDFT1 FERMT2 FHL1 FKBP8 FLOT2 FNDC3A FTSJ3 FUBP1 FUNDC2 FXR1 FXR2 GABPA GBA2 GGCX GGT7 GINM1 GK GLE1 GNL2 GNL3 GNL3L GOLGA3 GOLGA5 GOPC GORASP2 GOSR1 GOSR2 GPALPP1 GPAT3 GPAT4 GPATCH4 GPHRA GPKOW GPN1 GRAMD1A GRAMD1B GRAMD4 GTF2E2 GTSE1 GUCY1B1 HACD2 HACD3 HACL2 HARS1 HAX1 HBS1L HDAC5 HDAC6 HDDC2 HELLS HK1 HK2 HLA-A HLA-C HM13 HMGCR HMOX2 HOOK1 HP1BP3 HSP90B1 HSPA4L ICMT IFT27 IGBP1 IGF2R IKBIP IMMT INF2 IP6K1 ITGA2 ITGB1 ITPR1 ITPR2 ITPR3 ITPRIP JAGN1 JMY JPH1 KDM3A KDSR KIAA1191 KIF18A KIF22 KTN1 L3MBTL3 LARP4B LASP1 LBR LEMD3 LIN54 LLGL1 LMAN1 LMCD1 LMF2 LMNB1 LMNB2 LNPK LPCAT1 LPCAT4 LPGAT1 LRCH4 LRIF1 LRIG2 LRRC49 LRRC57 LRRC59 LSG1 LSR LTAP1 LYSMD3 MACO1 MACROH2A1 MAGT1 MAP2K2 MARCKSL1 MARK2 MARK3 MAVS MBOAT2 MBOAT7 MCAM MCM10 MEAK7 MECP2 MFF MFHAS1 MIA2 MIA3 MIB1 MICAL3 MIEF1 MIGA1 MLF2 MMGT1 MOSPD2 MPP1 MRPL20 MTARC2 MTDH MTFR1 MTFR1L MTFR2 MTMR14 MTR MTX2 MUL1 MXRA7 MYO19 MYO1E MYSM1 NANP NBAS NCK2 NDC1 NDRG1 NDRG3 NDUFAF4 NEBL NECTIN2 NELFA NEMP1 NFATC1 NFRKB NFXL1 NHLRC2 NIBAN2 NME2 NOC3L NOL11 NOP14 NOP2 NOP53 NOP56 NOPCHAP1 NOTCH1 NOTCH2 NPAT NPLOC4 NR2C1 NR2C2 NSD1 NSD2 NSD3 NSDHL NSFL1C NUDT19 NUMB NUMBL NUP155 NUP35 NUP42 NUS1 OCIAD1 OCLN OCRL ODR4 OSBP OSBPL2 OSBPL6 OSBPL8 OTULINL P4HB PALD1 PAN2 PANX1 PARP16 PATJ PBK PBXIP1 PCMT1 PCYT1A PDCD11 PDCD4 PDCL PDE3B PDHX PDIA4 PDRG1 PDXDC1 PDZD8 PEX1 PEX19 PEX3 PFKM PGRMC1 PGRMC2 PGS1 PHF10 PHF2 PHIP PIGS PIGU PKMYT1 PLD3 PLEKHA1 PLXNB2 PNPLA6 POLDIP3 POLH POLR2H POM121C POR PPP1R13B PPP1R15B PPP1R2 PPP2R5D PRAF2 PRCC PREB PRIM1 PRIM2 PRKAA1 PRKAB1 PRKAR2A PRKAR2B PRKCD PRKCH PRKRA PRR11 PRRC1 PRSS1 PRXL2A PSIP1 PSMB2 PSMC5 PSMD4 PTDSS1 PTK2 PTK7 PTPN1 PTPN2 PTRH2 PUS7 RAB10 RAB11B RAB13 RAB1A RAB23 RAB24 RAB27A RAB29 RAB33B RAB3B RAB3GAP1 RAB3GAP2 RAB6A RAB7A RAB8A RABAC1 RABL3 RABL6 RAF1 RALY RBM28 RBM5 RCN2 RDH11 REEP1 REEP2 REEP4 REEP5 RER1 RETREG1 RETSAT REXO4 RFC1 RFT1 RHBDD2 RHBDD3 RHOT2 RIC8A RINT1 RIOK2 RMDN3 RNF113A RNF169 ROR2 RPL23 RPL38 RPN1 RPS15 RPS2 RRBP1 RRS1 RTN1 RTN3 RTN4 RUSF1 SAR1A SARNP SC5D SCAMP1 SCARB1 SCD SCD5 SCFD1 SCFD2 SCYL3 SEC16A SEC22B SEC24A SEC24B SEC31A SEC62 SEC63 SELENOS SEMA4C SENP1 SENP2 SFT2D3 SGPL1 SH3RF1 SHB SHC1 SLC12A2 SLC1A1 SLC1A3 SLC1A5 SLC25A17 SLC25A46 SLC26A2 SLC27A2 SLC27A3 SLC27A4 SLC30A6 SLC30A9 SLC33A1 SLC39A10 SLC39A14 SLC39A6 SLC3A2 SLC4A2 SLC4A7 SLC6A15 SLC6A8 SLC75A1 SLC7A1 SLC7A5 SLC9A1 SLCO4A1 SLITRK5 SLMAP SLU7 SLX9 SMAP2 SMCR8 SMNDC1 SMPD4 SNAP23 SNAP29 SNAP47 SNCA SND1 SNX19 SNX4 SNX6 SOAT1 SPCS1 SPCS2 SPTLC1 SQLE SRC SRFBP1 SRP54 SRP72 SRPRA SRPRB SSB SSR1 SSR3 SSRP1 ST13 ST7 STAT2 STAU2 STBD1 STEAP3 STIM1 STIM2 STING1 STIP1 STK24 STK4 STT3B STUB1 STX10 STX18 STX5 STX8 STXBP3 SUN1 SUN2 SUPT16H SURF6 SYAP1 SYMPK SYNE2 SYNE3 SYNJ2BP TACC1 TAOK2 TAP1 TAPT1 TBC1D20 TBC1D22B TBC1D4 TBCB TBL2 TCERG1 TCHP TDRKH TELO2 TEX10 TEX2 TEX264 TFAP2A TFCP2 TFRC THEM6 THUMPD3 TK1 TM9SF3 TMCO1 TMED8 TMEM109 TMEM120B TMEM131 TMEM131L TMEM135 TMEM161A TMEM201 TMEM209 TMEM214 TMEM230 TMEM237 TMEM245 TMEM263 TMEM38B TMEM43 TMEM87A TMEM9 TMPO TMX1 TMX2 TMX3 TMX4 TOMM70 TOP1 TOP2A TOR1AIP1 TOR1AIP2 TP53I11 TPD52 TPD52L2 TRAM1 TRIM13 TRIM24 TRIM33 TRIM4 TRPM4 TRPM7 TSR1 TTC1 TUBB3 TWF2 TXNL1 TYW1 UBAC2 UBB UBE2J1 UBE2M UBFD1 UBL4A UBP1 UBQLN4 UBTF UBXN1 UBXN2A UBXN4 UBXN7 UBXN8 UFD1 UFL1 UGT8 UNC5B UNG UPF1 UPF3B URI1 USE1 USP20 USP30 USP33 USP48 USP6NL UTP14A VAMP3 VAMP7 VANGL1 VANGL2 VAPA VAPB VAT1 VCP VEZT VKORC1L1 VMA12 VMA21 VMA22 VMP1 VPS13A VPS13C VPS45 VRK2 WBP11 WDR36 WDR41 WDR43 WDR44 WDR6 WFS1 WIZ WLS WRN WWOX XPC YIPF3 YIPF5 YKT6 YY1AP1 ZBTB35 ZC3HAV1 ZDBF2 ZDHHC13 ZDHHC5 ZFYVE27 ZMPSTE24 ZNF148 ZNF257 ZNF273 ZNF280C ZNF362 ZNF384 ZNF507 ZNF512 ZNF512B ZNF622 ZNF687 ZNG1E ZW10

Column: LSA-2023-02335_TableS2.xlsx-ESYT1-flag-IP-Gene_name
Genes (48): ACSL3 AP2A1 ATAD3A ATL3 ATP2A2 ATP5PB BAG2 CCDC80 CHCHD1 CHCHD3 CSRP2 ERLIN1 ESYT1 ESYT2 FAU FKBP8 HLA-A HSD17B12 MOGS MRPL14 MTCH1 MTCH2 NDUFS1 NUDT21 PDF PDIA5 RAB11FIP5 RAB5C RHOG RPL6 RPN1 RTN4 SEC22B SEC61A1 SEC61B SFXN1 SFXN3 SLC25A10 SLIRP SPTLC2 STOML2 STT3A SYNJ2BP TM9SF3 TMCO1 TMEM126A U2AF2 VDAC3
